Paper: PMC13563959
Gene lists read by software from the paper's tables and supplementary files (Rummagene). Names were converted to human gene symbols, whatever the organism studied; row order is not kept.

Column: v1.xml-Table_1-Target
Genes (23): ALKBH5 AR ATG7 BAG4 CD274 CDK1 CERS1 CIB1 EGFR GPX4 HK2 IDO1 KPNA2 MAPK8 MEF2D MYC PBX3 PIK3IP1 RNF168 S100A11 SDC2 SIRT1 SLC2A1
